Paper: PMC11168239
Source: Rummagene, which extracts columns of genes from supplementary tables. Genes are given as human symbols even where the study used another organism, and not in the table's order.

Column: bioinform_v3i1e37701_app3.xlsx-工作表1-Unnamed_1
Genes (73): MOCS2 NPR2 GNE TTC21B SLCO2A1 UBE3A EIF2B5 YARS2 SMARCA4 KCNJ2 NDUFAF5 RARB PGAP3 KLHL40 BMP2 SLC25A13 CUL4B ANKH TGM1 CHD7 SMPD1 PEX7 TBC1D24 ZEB2 IDS PAX2 AGT ATM PAH COL11A2 MTHFR KRT9 BRCA1 KCNQ5 BMPR2 PIGA PDGFB ATP6AP1 FBN2 KCNQ2 TCAP SCN2A SCN8A ALG8 ALDH7A1 EYA1 CD3E FGFR3 EARS2 COMP CDK13 PPP2R5D TARS2 SKIC3 AGL PITX2 CASR GFAP COQ4 FLNB NPHP3 PRDM5 UNC13D OTC PHKA2 C3 IFT122 NAXE NARS2 MIP DES RYR2 GJA8
